Paper: PMC8193927
Gene lists read by software from the paper's tables and supplementary files (Rummagene). Names were converted to human gene symbols, whatever the organism studied; row order is not kept.

Column: fbioe-09-660691.nxml--Formulation
Caption: “Materials and Methods” section. These parameters were evaluated for all formulations and reported in **Table 2**  Values of d50 and SPAN for all the studied formulations, n = 3F1F2F3F4F5F6F7F8F9F10F11F12F13F14F15
Genes (10): ATP5PF, F10, F11, F12, F2, F3, F5, F7, F8, F9
